Paper: PMC8131696
Source: Rummagene, which extracts columns of genes from supplementary tables. Genes are given as human symbols even where the study used another organism, and not in the table's order.

Column: 41392_2021_565_MOESM2_ESM.xlsx-chip_cpsf4_peak_annotation-ENSEMBL
Caption: supplementary materials ChIP-seq data
Genes (140): ADGRA1 ADGRD1 ALLC ANO6 APLP2 ARF4 ARIH1 ATOH7 ATR AVPI1 BARHL1 BMP7 CAND1 CAPN12 CASZ1 CCDC85B CCND1 CCNY CHD2 CHD3 CHODL CNNM3 COIL COMMD8 CPAMD8 CPT1A CREBBP CXCR4 CYP26B1 DHTKD1 DRAP1 DUSP5 EARS2 EGFR EIF5A ELMOD1 EPHA2 ERAP1 EXOSC6 FAM107A FLOT1 FNTA FOXA2 FOXN2 GALC GALNT18 GAPDH GBA3 GOLGA7B GSDMC GSN GUCY1A2 H2BC6 HAO2 HFM1 HMGA1 HNRNPA0 HSPG2 IFT81 INSL6 INTS4 IQSEC1 JAK2 JAKMIP3 JPH1 KIF11 KIR2DS4 LARGE1 LATS1 LINGO1 LNX2 LRP12 LRRC4C LSR LUC7L2 LUZP2 MACROD2 MAP4K4 MAP4K5 MBOAT1 MDM4 METTL3 MMEL1 MOCOS MORF4L1 MTHFD2L MYOF NECTIN1 NENF NEU2 NKX6-2 NR3C1 NRSN2 NUMB PAXBP1 PDCD5 PDGFRA PDXDC1 PHF8 PLCL1 PLEKHG4B PPP1R26 PRKAR1B PRMT2 PTBP1 PTPRT RALGAPB RB1CC1 RPS14 RPTOR SBF2 SH3TC2 SIAH2 SLC35A3 SMARCC1 SNRPA1 SP1 SRRM4 ST7L STPG4 SULF1 SUMO2 TATDN2 TBC1D1 TBR1 TCF7L2 TESMIN TFAP2C TIAM2 TMEM64 TRERF1 TRNP1 TUBGCP5 UBA52 UBB WSCD1 YARS1 ZNF134 ZNF227 ZNF551

Column: 41392_2021_565_MOESM2_ESM.xlsx-chip_cpsf4_peak_annotation-SYMBOL
Caption: supplementary materials ChIP-seq data
Genes (138): ADGRA1 ADGRD1 ALLC ANO6 APLP2 ARF4 ARIH1 ATOH7 ATR AVPI1 BARHL1 BMP7 CAND1 CAPN12 CASZ1 CCDC85B CCND1 CCNY CHD2 CHD3 CHODL CNNM3 COIL COMMD8 CPAMD8 CPT1A CREBBP CXCR4 CYP26B1 DHTKD1 DRAP1 DUSP5 EARS2 EGFR EIF5A ELMOD1 EPHA2 ERAP1 EXOSC6 FAM107A FLOT1 FNTA FOXA2 FOXN2 GALC GALNT18 GAPDH GBA3 GOLGA7B GSDMC GSN GUCY1A2 HAO2 HFM1 HMGA1 HNRNPA0 HSPG2 IFT81 INSL6 INTS4 IQSEC1 JAK2 JAKMIP3 JPH1 KIF11 KIR2DS4 LARGE1 LATS1 LINGO1 LNX2 LRP12 LRRC4C LSR LUC7L2 LUZP2 MACROD2 MAP4K4 MAP4K5 MBOAT1 MDM4 METTL3 MMEL1 MOCOS MORF4L1 MTHFD2L MYOF NECTIN1 NENF NEU2 NKX6-2 NR3C1 NRSN2 NUMB PAXBP1 PDCD5 PDGFRA PDXDC1 PHF8 PLCL1 PLEKHG4B PPP1R26 PRKAR1B PRMT2 PTBP1 PTPRT RALGAPB RB1CC1 RPS14 RPTOR SBF2 SH3TC2 SIAH2 SLC35A3 SMARCC1 SNRPA1 SP1 SRRM4 ST7L STPG4 SULF1 SUMO2 TATDN2 TBC1D1 TBR1 TCF7L2 TESMIN TFAP2C TIAM2 TMEM64 TRERF1 TRNP1 TUBGCP5 UBA52 UBB YARS1 ZNF134 ZNF227 ZNF551
